Gene lists read by software from the paper's tables and supplementary files (Rummagene). Names were converted to human gene symbols, whatever the organism studied; row order is not kept.

Genes (8): AREG, ASB9, BAX, CCND2, CYP11A1, CYP19A1, RPL19, TNFAIP6
Column: biology-14-01344.nxml-Table_1-Gene_Name

Paper: PMC12561142
